Source: Rummagene, which extracts columns of genes from supplementary tables. Genes are given as human symbols even where the study used another organism, and not in the table's order.

Genes (762): AAMP, ACACA, ACADM, ACAT1, ACOX1, ACTA2, ACTB, ACTN1, AGL, AGO1, AGO2, AGO3, AHCY, AHNAK, AHSA1, AIFM1, ALB, ALDH1B1, ALDH2, ALDH3A2, ALDH9A1, ALDOC, ALYREF, AMPD1, ANAPC1, ANK2, ANKFY1, ANXA1, ANXA2, ANXA4, ANXA7, APOBEC3B, ARF1, ARG1, ATG16L1, ATG3, ATG4A, ATG4B, ATG7, ATP1A1, ATP1A2, ATP5F1A, ATP5F1B, ATP5F1C, ATP5MG, ATP5PO, ATP6V1G2, AZGP1, BAG4, BCAS2, BCKDHA, BCL2L2, BEND5, BRIX1, BUB3, C1QBP, C8orf33, CAD, CALML5, CALR, CANX, CAPZB, CARM1, CAT, CBR3, CBS, CCT2, CCT3, CCT4, CCT5, CCT6A, CCT7, CCT8, CDC5L, CDK4, CDSN, CFL1, CHD4, CHTOP, CIRBP, CIZ1, CKAP4, CKB, CLIC1, CLINT1, CLTC, CLTCL1, CNN3, COA6, COPB1, CORO1C, COXFA4, CPAP, CPSF1, CPSF6, CRKL, CSNK2A1, CSNK2A2, CSTA, CSTB, CTPS1, CTSA, CTSD, CUL3, DAP3, DARS1, DAZAP1, DCD, DDB1, DDOST, DDX1, DDX17, DDX20, DDX21, DDX24, DDX27, DDX3X, DDX41, DDX5, DENND3, DHX15, DHX30, DHX36, DHX57, DHX8, DHX9, DKC1, DLAT, DLD, DLST, DNAAF4, DNAJA1, DNAJA2, DNAJB1, DNAJC10, DNAJC7, DOCK7, DOK7, DPF2, DSC2, DSG1, DSG4, DSP, DUT, DYNC1H1, DYNC1LI1, EBNA1BP2, ECH1, EEF1A1, EEF1A2, EEF1B2, EEF1D, EEF1G, EEF2, EFTUD2, EIF2AK2, EIF4A1, EIF5A, EIF5A2, EIF6, ELAVL1, ENO1, ENO2, EPDR1, EPPK1, EPRS1, ERH, EWSR1, EXOSC1, EXOSC10, EXOSC2, EXOSC3, EXOSC4, EXOSC9, EZR, F7, F8, FAM91A1, FASN, FAU, FBL, FLCN, FLG, FLNA, FLNB, FLNC, FNIP1, FOXK1, FOXK2, FTO, FTSJ3, FUS, FYCO1, G3BP1, G3BP2, GABARAP, GABARAPL1, GABARAPL2, GAPDH, GAR1, GART, GFAP, GGH, GLA, GLO1, GM2A, GMDS, GMPPA, GMPS, GNL3, GPC4, GPC6, GPI, GRB2, GRSF1, GRWD1, GSN, GSTP1, GTF2I, GTF3C3, GTPBP4, GUCY2F, GYG1, GYS1, H1-0, H1-10, H1-2, H2AC8, H2AZ2, H2BC13, H2BC21, H4C9, HACD3, HADHA, HADHB, HAT1, HERC2, HLA-B, HNRNPA0, HNRNPA1, HNRNPA2B1, HNRNPA3, HNRNPAB, HNRNPC, HNRNPCL1, HNRNPD, HNRNPDL, HNRNPF, HNRNPH1, HNRNPH2, HNRNPH3, HNRNPK, HNRNPL, HNRNPM, HNRNPR, HNRNPU, HNRNPUL1, HNRNPUL2, HP1BP3, HPRT1, HSD17B10, HSD17B4, HSDL2, HSP90AA1, HSP90AB1, HSP90B1, HSPA1B, HSPA1L, HSPA4, HSPA4L, HSPA5, HSPA6, HSPA8, HSPA9, HSPB1, HSPD1, HSPE1, HSPH1, HUWE1, HYOU1, IARS1, IGF2BP1, IGF2BP2, IGF2BP3, ILF2, ILF3, IMPDH2, IPO5, IQCB1, IQGAP2, IQSEC1, IRGQ, IRS4, JUP, KARS1, KBTBD6, KCNH2, KEAP1, KHDRBS1, KHSRP, KLHL12, KPNA2, KRT1, KRT10, KRT13, KRT14, KRT16, KRT17, KRT2, KRT24, KRT27, KRT3, KRT31, KRT33B, KRT35, KRT4, KRT5, KRT6A, KRT6B, KRT6C, KRT71, KRT75, KRT76, KRT77, KRT78, KRT80, KRT82, KRT85, KRT9, KYAT3, LANCL1, LARP1, LDHA, LETM2, LGALS3BP, LGALS7, LGMN, LIN7A, LLGL1, LMNA, LRRC15, LRRC47, LSM2, LTV1, LUC7L2, LYAR, MAP1A, MAP1B, MAP1LC3A, MAP1LC3B, MAP1S, MAP4, MAP7D1, MAT2A, MATR3, MCCC2, MCM3, MCM5, MDH2, MIF, MMP2, MOV10, MPP2, MRPS11, MRPS14, MRPS22, MSH6, MTAP, MTERF1, MTHFD1, MTHFD1L, MTPN, MTREX, MYBBP1A, MYCBP2, MYH9, MYL6, MYO1B, NACA, NAP1L1, NAP1L4, NBR1, NCBP1, NCOA5, NCOA7, NEDD4, NEK1, NEK9, NFKB1, NIF3L1, NIFK, NIP7, NIPSNAP1, NIPSNAP2, NKRF, NME1, NOC3L, NOM1, NONO, NPM1, NSMAF, NUCLEOLIN, NUDT1, NUDT16L1, NUDT21, NUP210, NUP214, NUP88, NXF1, OAT, P4HB, PABPC1, PABPC4, PABPN1, PACS1, PAICS, PAIP2, PCBD1, PCBP1, PCBP2, PCMT1, PCNA, PDCD6, PDCD6IP, PDHB, PDIA3, PDIA6, PDXK, PEBP1, PEF1, PFN1, PFN2, PGAM2, PGK1, PHB1, PHB2, PHGDH, PIP, PKM, PKP1, PLEC, PLOD1, PLOD3, PLRG1, PLS3, POF1B, POFUT2, POLR1A, POLR2A, POLR2E, PPA1, PPIA, PPP1CC, PPP2CA, PPP2R1A, PPP2R2B, PPP3CB, PRDX1, PRDX2, PRDX3, PRDX4, PRDX6, PRH1, PRKAA1, PRKAG1, PRKAR2A, PRKCI, PRKCZ, PRKDC, PRMT1, PRMT5, PRPF19, PRPF38B, PRPF39, PRPF6, PRPF8, PRPH, PRRC2C, PSMA6, PSMB1, PSMB2, PSMB5, PSMC3, PSMC4, PSME3, PSPC1, PTBP1, PUF60, PURA, PWP1, PYGL, QPCT, RAB11FIP5, RAB15, RAB1A, RAB33B, RAB3GAP2, RAB7A, RAE1, RANBP2, RANBP6, RASSF1, RASSF5, RBBP4, RBBP6, RBM12B, RBM14, RBM15, RBM15B, RBM22, RBM28, RBM3, RBM34, RBM39, RBM4B, RBMX, RBMXL2, RCBTB1, RCC2, RCN2, RDX, RFC1, RFC2, RFC4, RFC5, RNMT, RNPS1, RO60, RPF2, RPL10A, RPL10L, RPL11, RPL12, RPL13, RPL13A, RPL14, RPL15, RPL18, RPL18A, RPL19, RPL21, RPL22, RPL23, RPL23A, RPL24, RPL26L1, RPL27, RPL28, RPL3, RPL30, RPL31, RPL34, RPL35A, RPL36, RPL37A, RPL38, RPL4, RPL5, RPL6, RPL7, RPL7A, RPL7L1, RPL8, RPL9, RPLP0, RPLP1, RPLP2, RPN1, RPS10, RPS11, RPS13, RPS14, RPS15A, RPS16, RPS17, RPS18, RPS19, RPS2, RPS20, RPS23, RPS24, RPS25, RPS27A, RPS3, RPS4X, RPS5, RPS6, RPS7, RPS8, RPS9, RPTN, RRP1, RRS1, RSL1D1, RTCB, RTRAF, RUVBL1, RUVBL2, S100A11, S100A16, S100A8, S100A9, SAFB, SAFB2, SAMHD1, SDHA, SDHB, SEC23A, SEC23B, SEC24A, SEC24B, SEC24C, SEC61A1, SERBP1, SERPINB13, SERPINB2, SERPINB3, SERPINB4, SERPINH1, SET, SF3A1, SF3B1, SF3B3, SF3B4, SFN, SFPQ, SHMT1, SLC16A1, SLC25A13, SLC25A3, SLC25A5, SLC25A6, SLK, SMARCA4, SMARCB1, SMARCC1, SMARCC2, SMC1A, SNRNP200, SNRNP27, SNRNP70, SNRPA, SNRPB, SNRPC, SNRPD1, SNRPD2, SNRPD3, SNRPE, SNRPF, SNRPG, SPTAN1, SPTBN1, SQSTM1, SRP14, SRP9, SRPX, SRRM2, SRRT, SRSF1, SRSF10, SRSF11, SRSF2, SRSF3, SRSF4, SRSF5, SRSF7, SRSF9, SSB, SSBP1, SSR4, STBD1, STIP1, STK3, STK4, STRAP, STRBP, SUPT16H, SYNCRIP, TAF15, TAGLN2, TARDBP, TBC1D15, TBC1D2B, TCP1, TECR, TEFM, TEX10, TF, TFG, TGM1, TGM3, THOC6, TIA1, TIAL1, TIMM50, TMC1, TMED10, TMEM160, TNRC6B, TOP1, TPI1, TPR, TRA2A, TRA2B, TRAP1, TRIM21, TRIM28, TRIM41, TRIM45, TSLIG3A, TSR1, TSR2, TTBK2, TTN, TUBA1C, TUBA3C, TUBA4A, TUBB, TUBB1, TUBB2A, TUBB4B, TUFM, TUT4, TXN, U2AF1, U2AF2, U2SURP, UBA1, UBA5, UBE2L3, VDAC2, VIM, VSIG8, VTN, WBP2, WDFY3, WDR45B, WDR48, WDR5, WDR62, WDR77, XPNPEP3, XRCC5, XRCC6, XRN2, YAE1, YBX1, YBX3, YLPM1, YTHDC2, YTHDF2, YWHAB, YWHAE, YWHAQ, YWHAZ, ZC3H4, ZC3HAV1L, ZCCHC8, ZNF207, ZNF326, ZNF510, ZNF638
Column: NIHMS208952-supplement-4.xlsx-ATG8s_Delta_Glycine_Mutant-Interactor
Caption: including FNIP1, which was also found in association with GABARAP (Supplementary Tables S2 and **S3**)

Paper: PMC2901998 (part 3 of 3)
